Paper: PMC7168923
Gene lists read by software from the paper's tables and supplementary files (Rummagene). Names were converted to human gene symbols, whatever the organism studied; row order is not kept.

Column: diagnostics-10-00066.nxml--Gene_Symbol
Caption: of names, abbreviations, and gene functions of the 14 hub genes are described in **Table 2**  Functional roles and general information of the 14 hub genes in BCaCDK1CCNB1KIF11CCNA2UBE2CCDC20MAD2L1KIF2CAURKAKIF20AKPNA2TPM1CASQ2CRYAB
Genes (14): KPNA2, AURKA, CDC20, KIF20A, MAD2L1, TPM1, UBE2C, CCNA2, CCNB1, KIF11, KIF2C, CDK1, CRYAB, CASQ2
